Paper: PMC9109612
Source: Rummagene, which extracts columns of genes from supplementary tables. Genes are given as human symbols even where the study used another organism, and not in the table's order.

Column: fonc-12-880740.nxml--Genes_1
Caption: cycles was set at 40. The primers used in the assay are presented in **Table 2**  Panel of primers for RT-qPCRCD133PDGFRαDR4DR5L1CAMMAP2HPRTGAPDHGUSB
Genes (7): TNFRSF10B GUSB MAP2 GAPDH L1CAM HPRT1 PROM1
